Gene lists read by software from the paper's tables and supplementary files (Rummagene). Names were converted to human gene symbols, whatever the organism studied; row order is not kept.

Genes (26): RBM39 SF3A3 SNRPD3 SNRPB2 SMNDC1 PUF60 SF3B5 SF3B4 PHF5A SNRPE SF3B1 SNRPD1 SNRPA DDX42 SNRPD2 SF3B6 U2AF1 U2AF2 SF3A2 SNRNP70 PRPF40A SF3B3 RBM25 SF3B2 SF3A1 SNRPA1
Column: 41586_2024_7458_MOESM3_ESM.pdf-0-Unnamed_0

Genes (56): SF3A2 SF3B6 RBM25 HNRNPL SNRPD1 LSM6 NCBP2 NCBP1 SNRPD3 PHF5A SRSF6 SRSF3 LSM2 SF3B5 SF3B4 SF3B1 DDX5 BCAS2 SF3A3 PCBP1 SRSF2 MSI2 LSM7 SMU1 SF3B2 SNRPD2 RBM8A DHX15 SRRM2 SRSF1 LSM4 FUS ERH ALYREF SMNDC1 RSRC2 SAP18 PPIH SNRPA PRPF19 RNPS1 SF3B3 LSM5 HNRNPK SRRT SF3A1 BUB3 PUF60 DDX23 PRPF31 U2AF1 PRPF3 RBM39 HNRNPC U2AF2 SRSF7
Column: 41586_2024_7458_MOESM4_ESM.xlsx-pre-B_CXMS_TOP100-Unnamed_1; 41586_2024_7458_MOESM4_ESM.xlsx-pre-B_CXMS_TOP100-Unnamed_3

Genes (56): SF3B3 SRRT U2AF2 PPIH LSM4 SF3B1 LSM2 SRSF6 PRPF3 PHF5A DDX5 PRPF19 ZMAT2 BUD31 LSM7 U2AF1 LSM6 SMU1 DDX42 SRSF1 MFAP1 RBM39 DDX23 SF3B6 TOE1 AGGF1 WBP4 SF3B2 FUS SRSF5 SRRM2 MSI2 SF3A1 SNRPD3 RSRC2 SMNDC1 PRPF31 NCBP1 DHX15 UBL5 SREK1 SNRPD1 BUB3 SF3B4 SNRPD2 PUF60 SF3A3 SF3A2 SUGP1 SNRPA ERH NCBP2 RBM25 SF3B5 SRSF7 RBM42
Column: 41586_2024_7458_MOESM4_ESM.xlsx-B-like_CXMS-TOP100-Unnamed_1; 41586_2024_7458_MOESM4_ESM.xlsx-B-like_CXMS-TOP100-Unnamed_3

Paper: PMC11208138
